Paper: PMC4485653
Source: Rummagene, which extracts columns of genes from supplementary tables. Genes are given as human symbols even where the study used another organism, and not in the table's order.

Column: ijo-47-01-0035.pdf-2-Gene_symbol
Genes (13): ATG4B, RAB26, MMP11, APOD, GDF15, UBE2E2, LAMA3, CEND1, TERT, IGFBP6, RAB40AL, PLAAT4, DHRS3
